Source: Rummagene, which extracts columns of genes from supplementary tables. Genes are given as human symbols even where the study used another organism, and not in the table's order.

Genes (49): AMACR, AR, BRCA1, BRCA2, CAMP, CASP9, CD44, CD82, CDKN1A, CDKN1B, CLU, CTNNB1, CYP17A1, CYP3A4, CYP3A5, E2F1, ELAC2, ETV1, EZH2, FOS, FOXA1, GSTM1, HIF1A, IGF1R, IGFBP3, IL10, JUN, KITLG, KLK3, MET, MKI67, MSMB, MSR1, NKX3-1, PDLIM4, PPARG, PROC, PSCA, PTEN, PTGS2, RASSF1, SERPINB5, SRC, SRD5A2, TGFB1, TMPRSS2, TP53, TRPM2, VEGFA
Column: 13046_2016_Article_418.nxml--Gene
Caption: on Cancer Index Web Resource and NCBI [50, 113] was used to construct Table **2**  List of Genes Associated with Prostate Cancer and Oxidative Stress. [50, 113]KLK3ARMKI67PTENTP53TMPRSS2CTNNB1BRCA1BRCA2PROCCDKN1ANKX3-1SRD5A2SRCKITLGCDKN1BCD44TGFB1HIF1ACYP17A1PTGS2PPARGPCA3IGFBP3EZH2ETV1GSTM1JUNCAMPELAC2SERPINB5CD82AMACRIGF1RIL10E2F1MSMBTRPM2CYP3A4CLUPSCAFOSCASP9VEGFAFOXA1METCYP3A5RASSF1PDLIM4MSR1

Paper: PMC5017015
